Paper: PMC3636213 (part 1 of 2)
Gene lists read by software from the paper's tables and supplementary files (Rummagene). Names were converted to human gene symbols, whatever the organism studied; row order is not kept.

Column: pgen.1003459.s012.xlsx-Sheet1-KD_1
Caption: the color density and these include genes that are important in multicellular organismal development (**Table S6**)  The GO analysis and gene list of 2D plot.(XLSX)  Click here for additional data file
Genes (331): ABCC1, ACACA, ACADS, ACBD7, ADA, ADAMTS9, AEN, AGRN, AIF1L, AKR1B1, ALDH7A1, ALPL, AMOT, ANAPC1, ANKDD1A, ANOS1, AP1S2, ARL6IP6, ASCL1, ASH2L, ASIC2, ASS1, ATG10, ATIC, ATXN7L3, BARD1, BASP1, BEND3, BRD3, BSG, BST2, BTK, CACNA2D2, CAD, CBX2, CCDC18, CCNB1IP1, CDC25B, CDCA4, CDCA5, CELSR2, CENPA, CENPT, CENPV, CHMP1A, CHN1, CHST7, CHTF18, CKB, CMTM7, CNTNAP1, CNTRL, COL9A1, COQ2, CPS1, CPXM2, CRMP1, CTNNAL1, CTNNBIP1, CTSC, CTSK, DAGLB, DAPK1, DBNDD1, DCXR, DDIT4L, DEAF1, DENND4B, DGCR2, DHTKD1, DPYSL3, DSN1, DUSP16, E2F2, EFNB1, EIF4EBP2, EIF4H, ENC1, ENO2, ENSA, EPB41L5, EPHA4, ERBB2, ETFB, ETNK2, FABP6, FAM234A, FANCI, FAT1, FBLN1, FEZ1, FGFR1, FGFR3, FLOT2, FNDC4, FOLR1, FST, FZD8, GAMT, GFPT2, GINS4, GLOD4, GNG4, GPC4, GPM6B, GPR19, GTF2H4, GUCA1A, H1-10, H1-4, H4C12, H4C14, HACD2, HMBS, HNRNPA0, HNRNPA3, HS3ST3A1, IER5, ILF3, IMMT, IMPA2, IPO9, IRX2, ITPR3, JAG1, KIAA0513, KIF26A, KIF3C, KIF5C, KLF15, KLHL18, KMT2A, KNTC1, KYAT1, LAMC3, LFNG, LIG1, LIMA1, LIN28A, LINGO1, LITAF, LMNB1, LPCAT1, LRIG1, LRRC8A, LSM4, MAPK10, MAPK4, MARCKSL1, MECR, MEGF10, MEX3D, MFN2, MICAL1, MMD, MPRIP, MRPL23, MSI1, MTA1, MTHFD1L, MTUS1, NAV1, NAXD, NCAPD2, NCAPG, NCAPG2, NELL2, NME4, NNAT, NOL9, NOTCH3, NPLOC4, NRIP3, NSMF, NT5DC2, NTN3, NUP43, NXN, OGDH, OLIG3, OTX2, PABPN1, PAQR4, PC, PCCA, PCDH18, PCGF2, PCLAF, PDE9A, PDPN, PELI2, PGA3, PGA4, PGA5, PHF20, PIK3C2B, PJA1, PLP1, PLPP7, PLS3, PMVK, PNMA2, PODXL2, PPM1H, PPP1R10, PPP1R16B, PPP2R2B, PRAG1, PREX1, PRICKLE1, PRODH, PROM1, PRR3, PSPH, PTMS, PYCR2, RAB3B, RAD9A, RADIL, RANBP10, RCOR2, REEP5, REEP6, RET, RGMA, RGS2, RHCE, RHD, RHOT2, RHPN2, RMND1, RNF41, RNPS1, ROGDI, ROR1, RPL28, RPRML, RTTN, SAP30BP, SCAF4, SCARB1, SCLY, SDHC, SEMA4D, SFXN2, SGTA, SH3PXD2A, SH3PXD2B, SHPK, SLC16A9, SLC1A3, SLC25A29, SLC35A4, SLC37A4, SLC66A3, SLTM, SMC1A, SMS, SNRK, SNRPA, SOBP, SOX13, SOX2, SOX21, SOX8, SPOCK1, SPRED2, SPTLC2, SRC, SREBF1, SRGAP2, SRSF10, SRSF7, STMN2, SUSD2, TAC3, TACC2, TAGLN3, TBC1D14, TBCB, TBCD, TEAD2, TENT5B, TFAP2A, THOP1, TIAM1, TIMELESS, TLK2, TMEM131L, TMEM44, TMSB15A, TNFRSF21, TNMD, TNPO3, TOE1, TOPBP1, TOX3, TP53BP1, TPM2, TRIM22, TRIM24, TRIM26, TRMT5, TRNP1, TROAP, TSPAN18, TUBB3, TUBB6, TYMS, TYRO3, UBA1, UBE3B, UCP2, UNC119B, UNC5A, USP13, VASH2, VAT1L, VCL, VPS37B, WASF2, YAF2, YEATS2, ZBED1, ZIC2, ZIC3, ZMYND8, ZNF462, ZNF581, ZNF696, ZNF775

Column: pgen.1003459.s012.xlsx-Sheet1-OE_1
Genes (53): ACTN3, ALDOC, APOC1, ARAP3, ARL2, AURKB, CDC25B, CELSR3, EME1, EXOSC7, EYA3, FGFR4, GFPT2, H1-10, HLA-DOA, HNRNPL, IFITM1, IFITM3, KIF22, KIF2C, LGALS1, LY6E, MICB, MTA3, NME4, NT5DC2, NUDT1, OLFML3, PDE9A, PFKP, PLA2G3, PRODH, PRSS8, RET, RRAS, SCD, SLC29A2, SLC2A3, SLC8A2, SNRPA, SPC24, SYT6, TACC3, TCEAL2, TCF7L1, TET1, TRIM28, TROAP, UCP2, YEATS2, ZNF296, ZNF462, ZNF581

Column: pgen.1003459.s012.xlsx-Sheet1-KD_2
Genes (519): A2ML1, ABCE1, ABHD12B, ACOT11, ACTN3, ADAM19, ADGRE2, AHCTF1, AHSA1, ALDH1A3, ALDH3A2, ALDOC, AMY1A, ANAPC10, ANKRD35, AP1M2, APIP, ARHGDIB, ARHGEF10, ARRB1, ARSL, ASCL2, ATAD2, AXL, B9D1, BARX1, BATF3, BCL11B, BCL2L1, BNC2, BOLA1, BRIX1, BUD23, C1QL4, CACNA1I, CAMKV, CBX5, CCDC24, CCDC28B, CCDC34, CCDC86, CCL26, CCND1, CCT4, CD19, CD1D, CD2AP, CD320, CD44, CD74, CD9, CDC42EP5, CDCA3, CDH1, CDH26, CDH3, CDK14, CDK9, CEBPZ, CEMIP2, CETN3, CHST4, CHST9, CKMT1A, CKMT1B, CKS1B, CLCNKA, CLCNKB, CLDN10, CLDN6, CLDN7, CLEC2D, CMTM6, COA3, COA4, COCH, COL26A1, COMMD7, COX7A1, CRIPTO, CRLF1, CRYBA4, CRYM, CST1, CTCFL, CTDSPL, CTSF, CYB5A, CYP2F1, CYP2S1, DCAF13, DCTPP1, DDX27, DDX47, DHX29, DIAPH2, DLAT, DLG3, DLG4, DLL3, DMKN, DNAJB6, DNMT3B, DNMT3L, DOK4, DPPA2, DPPA3, DPPA4, DPPA5, DPY30, DUS2, DUSP5, EBNA1BP2, EBPL, ECEL1, EIF1AX, EIF5B, ELF1, ELL3, ELOA, EMG1, EPCAM, EPHA1, EPHB4, EPHX3, ERBB3, ERCC6L, ESCO1, ETS1, ETV5, EXOSC9, EYA3, EZR, F11R, F2RL1, F3, FAAH2, FAM162A, FAM162B, FARSA, FBLN2, FBN3, FBXO36, FCHO1, FERMT1, FES, FGD4, FGF11, FGF13, FGF19, FGF2, FHL1, FLRT2, FLVCR1, FOS, FOXA3, FOXN3, FTSJ1, FUS, FUT4, GABRA5, GABRB3, GAGE2B, GAL, GAS7, GCAT, GCNT2, GDF3, GEMIN6, GJA1, GLB1L3, GLIPR1L1, GMNN, GPBP1L1, GRB14, GRB7, GRPEL1, GSTO1, GTF2E1, GTPBP4, GUCY2C, H1-2, H2AC17, H2AC18, H2AC19, H2AC20, H2AC6, H2AZ1, H2BC11, H2BC12, H2BC17, H2BC21, H4C5, H4C8, HAS3, HAUS1, HBQ1, HDGF, HELLS, HES6, HESX1, HEYL, HHEX, HHLA1, HHLA2, HLA-DMA, HLTF, HMGCR, HMGCS1, HSD17B4, HSP90AB1, HSPA8, IDI1, IER3, IGFBP7, IGSF21, INSIG1, IQGAP1, ITLN1, ITLN2, ITM2A, ITPK1, JADE1, JADE2, JARID2, JAZF1, KAT7, KCNK1, KCNK12, KCNMB4, KCNS1, KNG1, KRT19, KRTCAP3, L1TD1, LAD1, LAPTM4B, LCK, LDHA, LEMD1, LGALSL, LHX6, LMCD1, LPAR6, LRAT, LRFN5, LRP4, LRP8, LSM3, LSM6, LYAR, MAN1C1, MAPK13, MARVELD2, MASTL, MBP, MDGA2, METAP1, MFAP3L, MICB, MIX23, MKRN1, MMP25, MMP9, MRPL17, MRPL2, MRPL32, MRPL33, MRPL42, MRPL50, MRPS17, MRPS18C, MRPS23, MRPS28, MRS2, MSH2, MSH6, MTERF3, MTF2, MYC, MYCBP, MYOZ3, NAA15, NANOG, NAT10, NCCRP1, NDUFS5, NFE2L3, NHERF1, NLRP2, NLRP4, NLRP7, NMB, NME1, NMRK2, NOC3L, NOCT, NOLC1, NPTX2, NPW, NSDHL, NSG1, NTS, NUDT15, NUDT5, NUP50, OAT, OC90, ORC2, OTUD6B, OVOL2, P2RX2, PAK1, PAK1IP1, PANK3, PBK, PBX2, PCDHB12, PCED1B, PCNX2, PCSK9, PDE5A, PDHX, PDZD4, PELI1, PHACTR1, PHF5A, PHKA1, PIK3R4, PIM1, PIM2, PLSCR1, PMAIP1, PNO1, PODXL, POLR1F, POLR1H, POLR2F, POLR2L, POLR3G, POP1, POTEM, PPIH, PPP1R1A, PRIM2, PRKAR1B, PRKCQ, PROCR, PRPF19, PRPS2, PRR13, PRRG2, PRRX2, PRSS8, PSMA2, PSMB2, PTBP2, PTDSS1, PTGES3, PTH1R, PTMA, PYCARD, RAB17, RAB25, RAB34, RAC2, RAP1GAP2, RASL10A, RASL11B, RBP7, RBPMS2, RCC1, RHBDF2, RIMKLB, RINL, RMND5B, RPL29, RPL36A, RPS24, RPS26, RPS7, RRAS2, RSRC1, RYR3, SAT1, SAV1, SCNN1A, SDHAF3, SDHB, SDHD, SEMA6A, SEPHS1, SERPINH1, SF3B4, SFPQ, SH3GL3, SHROOM3, SKP1, SLC16A10, SLC16A3, SLC25A10, SLC25A19, SLC2A14, SLC2A3, SLC2A6, SLC30A3, SLC38A5, SLC39A10, SLC4A7, SLC6A6, SLC7A10, SLC8A2, SLCO4C1, SMAGP, SMARCAD1, SMIM43, SMNDC1, SMPDL3B, SNRPB2, SNRPC, SNRPF, SORBS2, SOX4, SPIN4, SPINK2, SPINT1, SPINT2, SPRY1, SPRY2, SPRY4, SS18L2, STK26, STOM, SUCLG2, SYNCRIP, SYT13, TASP1, TBCA, TCEAL2, TCL1B, TENT5C, TERF1, TET1, TEX15, TFB2M, TGFBI, TGIF2, THBS2, TIMP4, TIPIN, TJP3, TLCD1, TLE6, TMEM108, TMEM141, TMEM145, TMEM14A, TMEM31, TMEM33, TMEM54, TMT1A, TOMM40L, TOMM5, TOMM6, TRIB2, TRIM6, TRIML2, TRIP13, TRMT10C, TRPM4, TTK, TUBB2A, TUBB2B, TUBB4B, TXNDC12, U2AF1L4, UBE2O, UBL5, UBR5, UGP2, UPK1A, USP44, UTF1, UTP11, UTP15, UTP3, VAMP8, VENTX, VRK1, WDR12, WDR55, WNT3A, WRAP53, YARS2, YBX2, YTHDF2, ZCCHC7, ZDHHC19, ZFP42, ZFP69B, ZFPM2, ZIK1, ZNF143, ZNF227, ZNF254, ZNF273, ZNF341, ZNF35, ZNF480, ZNF593, ZNF605, ZNF614, ZNF680, ZNF684, ZNF721, ZNF770, ZNF845, ZNRD2, ZSCAN10

Column: pgen.1003459.s012.xlsx-Sheet1-OE_2
Genes (88): AEN, ALDH1A3, ANOS1, ASRGL1, CD24, CD2AP, CES3, CTSC, DDX21, DNAJB6, DNMT3B, DPPA3, EPCAM, ETV5, FBXO5, G3BP2, GABRA5, GDF3, GINS3, GJA1, GLB1L3, GPC4, GPM6B, H2AC6, H2BC11, H2BC12, H4C14, H4C15, HAS3, HELLS, HESX1, HHLA1, HNRNPA1, HNRNPAB, HNRNPC, KCNK12, KIF23, KPNA2, LMNB1, MBP, MRS2, MTMR12, MYC, MYCN, NANOG, NLGN4X, NR5A2, NUP153, NUP160, NUP35, PDZD4, PGAM1, PLS3, PMAIP1, PPIA, PPM1H, PRDM14, PTPRZ1, RBPMS2, RCC2, RFC3, RHCE, RPL29, RPRD1A, RRS1, RUVBL1, SEPHS1, SFRP2, SLC16A10, SLC35G1, SLC39A10, SORBS2, SPRY2, SPRY4, SYNCRIP, TBC1D23, THBS2, THY1, TIMP4, TMT1A, USP44, VENTX, YARS2, ZCCHC12, ZFP42, ZNF273, ZSCAN10, ZXDB

Column: pgen.1003459.s012.xlsx-Sheet1-KD_3
Genes (498): ABCA3, ABR, ABRAXAS1, ACAD11, ACCS, ACER3, ACKR3, ACVR1, ADAM23, ADCY6, ADGRV1, ADM2, AGAP6, AGPAT4, AIRE, AK3, ALDH1L2, ALPP, ALS2, ANKFY1, ANKRD13A, ANKRD30B, APBB3, APPBP2, ARHGAP21, ARHGEF2, ARHGEF6, ARK2C, ARL16, ARL2BP, ARMCX4, ARRDC3, ASNS, ATF5, ATM, ATP6V0D1, AXIN2, BAZ2B, BBX, BCDIN3D, BCL6, BIN1, BLZF1, BMP2, BTG1, CABLES2, CACNA1H, CADM1, CALU, CAP2, CAPRIN2, CARD8, CBLB, CBX4, CCBE1, CCDC125, CCDC136, CCDC14, CCDC50, CCDC93, CCNI, CD99, CD99L2, CDK19, CDK5RAP3, CDKN1A, CDKN1B, CEBPB, CEBPG, CES1, CFAP74, CFLAR, CHD9, CHKA, CHN2, CHST15, CIAO1, CIB1, CIBAR1, CITED2, CKAP4, CLCN7, CLIP3, CMIP, CMKLR2, COL4A5, COL5A1, COL5A2, COL7A1, COX19, CPE, CPNE8, CRABP2, CRBN, CRYGS, CSAD, CSF2RA, CSGALNACT2, CST3, CTDSP2, CTHRC1, CUTA, CYB561D1, CYP26A1, CYTH2, DAB2, DAPP1, DCAF10, DCTN3, DDIT3, DDIT4, DDX51, DENND5B, DENND6B, DHX32, DIS3L, DISP1, DMC1, DMXL2, DOCK11, DOP1B, DPY19L1, DPYSL4, DUSP19, DVL3, E2F5, ECI1, EFHC1, EIF2AK4, ELAPOR2, EMD, EMILIN2, EML1, ERCC1, ERGIC2, ERGIC3, ESYT1, ETFDH, EVI5, EXO5, EYA1, FAF2, FAH, FAM120B, FAM13B, FAM20C, FAM50A, FBXO4, FJX1, FKBP14, FLRT3, FMC1, FOXO3, FRMD4A, GAB2, GADD45A, GALNT3, GAS1, GDF15, GNPTG, GOLGB1, GOLM1, GPC3, GPR162, GPSM1, GPT2, GPX3, GPX8, GRAMD2B, GSDME, GSE1, GTF2IRD2B, GUSB, GYPC, HACD1, HACD4, HACL2, HADHA, HAGH, HAUS2, HEG1, HERPUD1, HINT2, HINT3, HOXB2, HPCAL1, HRK, HSD17B7, HSPBAP1, IFFO1, IFI16, IFNGR1, IGFBP2, IGFBP5, IGSF3, IL10, IL10RB, IL13RA2, IL18, IL2RB, INHBE, INPPL1, IRX3, ITPRIP, KANSL3, KAT2B, KBTBD11, KCNG1, KCNH6, KLHDC2, KLHL22, KLHL24, KLHL29, KLHL42, LAMA5, LARP6, LEFTY2, LEP, LEPROT, LHCGR, LHX2, LILRB1, LILRB3, LIME1, LIPA, LIX1L, LMF2, LMOD3, LONP2, LPXN, LRRC41, LRRFIP1, MAGT1, MAP1B, MAP2, MAP7D1, MBD4, MBD6, MBTD1, MEIS2, MFF, MFGE8, MFSD11, MIB2, MIGA1, MINDY1, MINDY3, MKLN1, MNX1, MOB3C, MPC1, MSRB2, MXD4, MXRA7, N4BP2, N4BP2L2, NADSYN1, NAP1L4, NBAS, NBPF10, NBPF20, NBPF8, NCOA6, NCOA7, NCSTN, NECTIN3, NFE2L1, NINL, NKTR, NKX3-2, NLRP8, NNT, NOP53, NRCAM, NRIP1, NUBPL, NWD1, OCIAD1, OVGP1, P2RY11, PABPC1L, PALLD, PATE2, PATL1, PBX3, PCBD1, PCDHB9, PCED1A, PCID2, PDCD4, PEX11B, PFKFB3, PHC2, PHF21A, PHTF1, PI4KA, PIEZO1, PIGQ, PIGX, PIK3R2, PINK1, PIP4K2B, PITX1, PLA2G2D, PLA2G4B, PLCB1, PLEKHA1, PLEKHG1, PLEKHH3, PLIN5, PLXNA3, PMM1, PNCK, PNPT1, POFUT1, POLR2J2, POLR3GL, PPA2, PPFIBP2, PPP1R15A, PPP6R2, PRICKLE2, PRKD1, PRRG4, PTOV1, PTPDC1, QRFPR, RAB22A, RAB32, RAB40B, RALGDS, RARRES2, RASSF4, RAX2, RBM14, RBM24, RBM33, RBM5, RCN1, RCOR3, REC8, REEP1, REEP2, REPIN1, RGL1, RHOBTB3, RILPL1, RIMS3, RIOK3, RNF175, RNF213, RPS23, RPS6KA2, SBF1, SCNN1D, SCRN1, SCYL2, SDC2, SELENOP, SESN2, SESN3, SETBP1, SGCE, SGSM2, SH3BP4, SHANK2, SHROOM4, SIDT2, SIK3, SLC16A12, SLC25A28, SLC25A51, SLC29A4, SLC2A10, SLC2A4RG, SLC35E1, SLC35E3, SLC3A2, SLC4A5, SLC6A9, SLC9D1, SMAD6, SMN1, SNCAIP, SPG11, SPIRE1, SPN, SPOP, SPSB3, SRSF8, SSBP2, SSTR2, ST3GAL3, ST6GALNAC3, STAMBPL1, STAT2, STC2, STEAP3, STK36, STK40, STRADB, STRIP1, STX16, SULF2, SULT1A1, SYT11, TACC1, TCAF1, TCF25, TCN2, TDRD1, TENM4, TEX2, TGFBR3, THAP10, THBS3, THBS4, TINF2, TLE4, TLN2, TMEM106A, TMEM132A, TMEM17, TMEM175, TMEM178A, TMTC1, TNFRSF10B, TNFRSF19, TNFSF14, TNFSF15, TPT1, TRAK2, TRIB3, TRIM44, TRIM8, TRO, TSC22D3, TSPAN3, TTC13, TTC17, TTL, TTLL7, TXNIP, TYK2, UAP1L1, ULBP1, ULK1, UPK3BL1, UROS, USP11, USP49, VAT1, VCX, VCX3A, VEZF1, VGLL4, VPS16, VPS8, WARS1, WASHC1, WASHC3, WDR13, WDR19, WDR41, WLS, WSB1, XBP1, XPOT, XRCC2, XTBD1, YJU2B, YPEL5, ZC3H12B, ZCCHC24, ZDHHC11, ZDHHC8, ZFHX3, ZFP90, ZMAT3, ZMIZ1, ZNF14, ZNF223, ZNF264, ZNF358, ZNF362, ZNF428, ZNF486, ZNF503, ZNF512B, ZNF549, ZNF652, ZNF671, ZNF69, ZNF738, ZNF786, ZNF91, ZRSR2, ZSWIM5

Column: pgen.1003459.s012.xlsx-Sheet1-OE_3
Genes (171): ABCB6, ACAD11, ACCS, AGAP6, AHI1, AK3, ANP32B, APBB3, ARHGEF4, BBS2, BBX, BCL6, BHLHE40, BIN1, BLZF1, BSDC1, BTG1, CAPRIN2, CARD8, CARS1, CCDC14, CDK19, CHD9, CLIP3, COL7A1, COL9A2, COMMD3, CRABP1, CRABP2, CST3, CTSA, DDIT3, DDIT4, DHRS3, DPYSL4, DUSP3, ECHDC2, EMP3, ERGIC3, EXOSC6, FLRT3, FTL, GANAB, GOLGA8B, GPC3, GPT2, GSDMB, GSE1, HAND1, HES4, HINT2, HOOK1, HRK, HSPB1, ID2, IFI16, IFI27L2, IFI6, IGFBP2, INHBE, INSIG2, IRX3, ISG15, JUN, JUND, KATNAL1, KDM3A, KRTCAP2, LAMA5, LAMB2, MAGT1, MBD6, MIB2, MST1, MT1A, MT1E, MT1F, MT1H, MT2A, MVB12A, MZF1, NAPB, NDRG1, NES, NFE2L1, NINL, NPEPL1, OSBPL7, P3H2, P4HA2, P4HB, PAM, PCDHB9, PDE4C, PHF21A, PIEZO1, PLA2G4B, PLCB1, PLIN5, PLXNA3, PMM1, POLR3GL, POMT1, PPM1F, PPP1R15A, PSME1, PTPDC1, QPRT, RALGDS, RARRES2, RBM33, RCN3, REC8, REEP2, RENBP, RHOQ, RILPL1, RIMS3, SCNN1D, SESN2, SETBP1, SGSM2, SIDT2, SLC29A4, SLC2A1, SLC39A4, SLC7A5, SNCAIP, SPACA6, SRSF5, SSBP2, STAT2, STX16, SULT1A1, TCAF1, TCN2, THBS3, TKT, TMEM106C, TMEM120A, TMEM62, TMEM9, TMEM91, TNFRSF12A, TPP1, TTC14, TTC17, TULP3, TXNIP, TYK2, UPK3BL1, USP11, USP36, USP49, VAT1, VCX, VCX3A, VCX3B, VEGFB, VGLL4, VLDLR, WASHC1, WDR13, WDR19, WDR26, WSB1, ZDHHC11, ZMIZ2, ZNF395, ZNF653, ZNF786

Column: pgen.1003459.s009.xlsx-RA-down-genes
Caption: due to the changes in SNF5 levels and RA treatment and performed GO analysis (**Table S3**)  The GO analysis and gene list upon RA treatment.(XLSX)  Click here for additional data file
Genes (1229): ABCA3, ABCB4, ABCB6, ABHD6, ABHD8, ABR, ABRAXAS1, ABTB1, ACAD11, ACCS, ACER3, ACKR3, ACSL1, ACSL3, ACSS1, ACTA1, ACTR10, ACVR1, ADAM23, ADARB1, ADCK2, ADD3, ADGRG1, ADGRV1, ADM2, AFF3, AGAP1, AGAP6, AGO1, AHI1, AIRE, AK1, AK3, AKAP12, AKR1C2, AKR1C4, AKTIP, ALCAM, ALDH1L2, ALG9, ALKAL2, ALOX5AP, ALPK2, ALPP, ALS2, ALX1, AMDHD1, ANKMY2, ANKRD10, ANKRD30B, ANKRD33, ANKRD36B, ANP32B, ANTXR2, ANXA1, ANXA3, ANXA5, APBB3, APOBEC3G, APPBP2, ARAF, ARB2A, ARFGAP3, ARHGAP23, ARHGAP28, ARHGAP44, ARHGAP9, ARHGEF2, ARHGEF6, ARID5B, ARK2C, ARL1, ARL16, ARL2BP, ARL6IP5, ARL8B, ARMCX3, ARMCX4, ARSD, ASB8, ASNS, ATF3, ATF5, ATF6, ATG4A, ATOH8, ATOSA, ATP1B1, ATP2B4, ATP6AP1, ATP6V0A1, ATP6V0B, ATP6V0C, ATP6V0D1, ATP6V0E2, ATP6V1B1, ATP6V1B2, ATP6V1D, ATP6V1F, ATP7A, ATP9A, AUP1, AXIN2, B2M, B3GALNT1, B3GLCT, B4GALT1, BAALC, BAMBI, BAZ2B, BBS2, BBX, BCDIN3D, BCL6, BEND7, BEST1, BEX2, BEX4, BHLHE40, BIN1, BIRC2, BLVRB, BLZF1, BMF, BMI1, BMP2, BMP7, BMPER, BPNT2, BRI3, BSCL2, BTG1, BTG2, CA4, CACNA1H, CADM1, CALCOCO2, CALU, CAMK2N1, CAP2, CAPN7, CAPRIN2, CARD8, CARS1, CASP7, CAST, CASZ1, CAT, CBLB, CBX4, CBX6, CCBE1, CCDC125, CCDC136, CCDC14, CCDC92, CCDC93, CCN2, CCND2, CCNG1, CCNI, CCNO, CCPG1, CD164, CD2BP2, CD47, CD58, CD6, CD99L2, CDH23, CDK19, CDK20, CDKN1A, CDKN1B, CDKN1C, CDON, CEBPB, CENATAC, CEP43, CES1, CETN2, CFAP74, CFD, CFL2, CFLAR, CHCHD10, CHD9, CHIC2, CHMP4B, CHN2, CHRFAM7A, CHRNA7, CHST15, CHURC1, CIAO1, CKAP4, CLCN7, CLDN1, CLDN11, CLDN2, CLEC16A, CLGN, CLIC6, CLIP1, CLIP3, CLIP4, CLN3, CMIP, CMKLR2, CNIH1, CNR1, COL13A1, COL22A1, COL4A5, COL5A1, COL5A2, COL7A1, COL9A2, COLEC12, COMMD3, COMMD8, COPA, COX19, COX20, CPE, CPEB3, CPNE8, CPQ, CPVL, CRABP1, CRABP2, CRBN, CREB3L2, CREG1, CRTC3, CRYGS, CRYZ, CSAD, CSF2RA, CSGALNACT2, CST3, CTDSP2, CTHRC1, CTNND2, CTNS, CTSA, CTSB, CTSD, CUEDC1, CUL4A, CUX2, CXCL13, CXCL14, CXXC5, CYB5R1, CYBRD1, CYFIP2, CYP1A1, CYP1B1, CYP26A1, CYP26B1, CYP27A1, CYP46A1, CYP4V2, DAB2, DACH1, DACT1, DACT3, DAPP1, DAZAP2, DCAF10, DCLK2, DDIT3, DDIT4, DENND5B, DENND6B, DERL1, DERL2, DGCR6, DGCR6L, DHRS1, DHRS3, DHX32, DIS3L, DISP1, DLGAP2, DLX5, DMXL2, DNAH1, DNAI7, DNAJB9, DNAJC10, DNAL4, DOCK11, DOP1B, DPY19L1, DPY19L4, DPYSL4, DTWD2, DUSP1, DUSP18, DUSP19, DUSP3, DUSP6, DUSP9, DVL3, DYNC1LI2, DYNC2H1, DYNC2I1, DYNC2LI1, DYNLT3, E2F5, EBF1, ECHDC2, EEF1AKMT3, EFHD1, EFNB2, EFR3A, EGFL6, EHD1, EIF2AK4, ELAPOR2, ELF4, ELMOD2, ELOVL1, EMC1, EMC3, EMILIN2, EMP3, EPB41L3, EPDR1, EPHX4, ERGIC3, ESYT1, EVA1A, EVI5, EVI5L, EXOSC6, EYA1, FADS1, FAM110B, FAM120B, FAM13B, FAM20C, FAM43A, FAM50A, FAM89A, FARSB, FAT3, FBN2, FBXO2, FBXO33, FBXO6, FCSK, FEZF2, FGD5, FICD, FKBP14, FKTN, FLNC, FLRT3, FMC1, FNDC3A, FNDC5, FNIP1, FOXC1, FOXD1, FOXF1, FOXJ2, FOXO3, FOXO4, FRMD4A, FTCD, FTH1, FTL, FYTTD1, FZD4, G3BP1, GAB2, GABARAPL1, GABRE, GADD45A, GALNT3, GALR2, GANAB, GAPVD1, GAS1, GATA5, GBA1, GBP2, GCLM, GDF10, GDF15, GFPT1, GFRA1, GFRA3, GHITM, GLB1, GLCE, GLRB, GLTP, GNG11, GNGT1, GNPDA2, GNPTG, GNS, GOLGA3, GOLGA6B, GOLGA8B, GOLGB1, GOLM1, GOLT1A, GPC3, GPC6, GPD1L, GPHRA, GPHRB, GPR137B, GPR162, GPR37, GPSM1, GPT2, GPX3, GPX8, GRAMD1C, GREM1, GRN, GSDMB, GSE1, GSTM3, GTF2IRD2B, GULP1, GYPC, H2AC25, HABP4, HACD1, HACD4, HADHB, HAND1, HAUS2, HBP1, HEBP2, HEG1, HERPUD1, HES1, HES4, HINT2, HINT3, HIPK2, HLA-B, HLA-C, HM13, HMOX1, HNF1B, HOXA2, HOXA3, HOXA4, HOXA5, HOXB2, HOXB3, HOXB4, HOXB5, HOXB6, HOXB7, HOXB8, HOXC4, HOXC8, HOXD1, HOXD3, HOXD4, HOXD8, HPCAL1, HPD, HRK, HS6ST2, HSD17B7, HSDL1, HSPB1, HSPB8, HTATIP2, ICA1, ID2, ID3, IFI16, IFI27L2, IFI6, IFNAR1, IFNGR1, IFT20, IGF2R, IGFBP2, IGFBP5, IGFBP6, IGFN1, IGSF3, IGSF5, IL10, IL10RB, IL13RA2, IL18, IL1A, IL2RB, INHBE, INPP1, INPPL1, INSIG2, IQCK, IQCN, IRF1, IRF9, IRX3, ISG15, ISL1, ITGAV, ITPKA, ITPRID2, JADE3, JAK1, JMY, JUN, JUND, KANSL3, KAT2A, KAT2B, KATNAL1, KBTBD11, KCNG1, KCNH6, KCNJ12, KCNJ4, KCNMA1, KCTD20, KCTD6, KDELR1, KDELR2, KDELR3, KDM3A, KHDC4, KIAA1671, KIF1A, KIFAP3, KIFC2, KIT, KLF2, KLHDC2, KLHDC8B, KLHL22, KLHL24, KLHL29, KLHL42, KRT8, KRT80, KRTCAP2, L3MBTL1, LAMA5, LAMB2, LAMP1, LAMP2, LAMP3, LAMTOR3, LAPTM4A, LAPTM5, LARGE1, LARP6, LEFTY2, LEP, LEPROT, LHCGR, LHFPL2, LHX1, LHX2, LILRB1, LILRB3, LIMCH1, LIME1, LINGO2, LIPA, LIPG, LIX1L, LMBRD1, LMOD3, LPP, LPXN, LRP10, LRP11, LRRC28, LRRC41, LRRC57, LRRN2, LYPD1, LYPLAL1, LYRM2, LYST, LZIC, LZTR1, MAFB, MAGED2, MAGT1, MAL, MAL2, MAMLD1, MAN1A1, MAN1A2, MAN2B2, MAP1A, MAP1B, MAP1LC3C, MAP2, MAP3K20, MAP3K8, MAP7, MAP7D1, MARF1, MATN2, MBD4, MBD6, MBNL2, MDK, MECOM, MED8, MEF2C, MEIS1, MEIS2, MEOX1, METRN, MFAP4, MFGE8, MFSD1, MFSD11, MIA3, MIB2, MID2, MIGA1, MINDY3, MKLN1, MKNK2, MMP11, MOB3C, MOCOS, MORC4, MORN2, MPC1, MPP1, MPPED2, MRPS6, MSRA, MSRB2, MST1, MSX1, MSX2, MT1A, MT1E, MT1F, MT1H, MT2A, MTR, MVB12A, MXD1, MXD4, MXRA7, MYADM, MYCBP2, MYL4, MYO5A, MZF1, N4BP2, N4BP2L2, NAB1, NAP1L4, NAPB, NBPF20, NBPF8, NCAM1, NCOA6, NCOA7, NDRG1, NDUFA9, NECTIN3, NEDD4, NEDD9, NELL1, NENF, NEO1, NES, NETO2, NEURL1B, NFE2L2, NFIL3, NFKB1, NFKBIA, NGF, NIBAN1, NICN1, NINL, NIPA1, NKD2, NKIRAS1, NKX3-2, NLRP8, NME5, NMNAT2, NMU, NNT, NPC2, NPEPL1, NPHP3, NPPB, NQO1, NR2F1, NR2F2, NRCAM, NRG4, NRIP1, NTMT2, NTNG1, NUAK1, NUBPL, NUCB2, NUPR1, OAF, OCIAD1, ODC1, OPTN, OSBPL7, OSGIN1, OSTC, OSTM1, OXR1, P2RY11, P3H2, P4HA2, P4HB, PABPC1L, PACC1, PALLD, PAM, PAMR1, PANX2, PAQR3, PARP4, PATE2, PCBD1, PCDH19, PCDHB9, PCMTD1, PCYOX1, PDE4C, PDE4D, PDGFC, PDLIM1, PDZRN3, PEA15, PERP, PEX11B, PFN2, PGM3, PGPEP1, PHYH, PI4KA, PI4KB, PIEZO1, PIGH, PIGM, PIGQ, PIGX, PIGY, PIK3IP1, PIK3R2, PINK1, PIP4K2B, PIRT, PITX1, PJA2, PKIA, PKNOX2, PKP2, PLA2G2D, PLA2G4B, PLA2G4C, PLCB1, PLEKHA1, PLEKHA6, PLEKHG1, PLEKHG3, PLEKHO1, PLIN5, PLXNA2, PLXNA3, PMM1, PNPLA7, POFUT1, POLR2J2, POLR3GL, POPDC1, POPDC3, PPA2, PPARG, PPARGC1A, PPFIBP2, PPIC, PPP1R11, PPP1R13B, PPP1R15A, PPP1R16A, PPP3CC, PPP4R4, PPP6R2, PRDM4, PREPL, PRKD1, PRNP, PROS1, PRPSAP1, PRR14, PRSS23, PSAP, PSEN1, PSME1, PTGR3, PTPDC1, PTPMT1, PTTG1IP, PVALB, PXDN, PXYLP1, PYROXD1, QRFPR, QTRT2, RAB11FIP5, RAB22A, RAB32, RAB38, RAB3IL1, RAB9B, RAI1, RAI14, RALGDS, RAP2A, RARA, RARB, RARRES2, RASA1, RASD2, RASSF4, RAVER2, RAX2, RBKS, RBM14, RBM20, RBM33, RBM4B, RBM5, RBMS1, RBP1, RCAN1, RCAN2, RCN1, RCN3, RCOR3, REC8, REEP1, REEP2, RENBP, REPIN1, RGL1, RHBDF1, RHBDL3, RHOB, RHOC, RHOU, RILPL1, RIMBP2, RIMS3, RIN2, RING1, RIOK3, RIPOR1, RIPPLY3, RNF103, RNF115, RNF149, RNF150, RNF175, RNFT1, ROPN1L, RPS23, RPS27L, RPS6KA2, RRAGB, RRAGC, RRAGD, RSPH3, RTCA, RTN4R, RUNX1, RUNX1T1, RUNX3, RWDD2A, RXRB, S100A10, S100A11, SAMD11, SAR1B, SARAF, SBDS, SBF1, SC5D, SCARA5, SCARB2, SCCPDH, SCN3B, SCNN1D, SCP2, SCYL1, SCYL2, SDC2, SDK2, SDSL, SEC11C, SEC61A1, SECISBP2L, SEL1L3, SELENOP, SEMA3C, SEPHS2, SERINC1, SERINC3, SERP2, SERPINA3, SERPINB6, SERTAD2, SESN2, SETBP1, SGCE, SGCG, SGSM2, SH3BGRL2, SH3GLB1, SH3RF2, SH3YL1, SHANK2, SHCBP1, SHISA2, SHOC2, SHROOM4, SHTN1, SIAH2, SIDT2, SIK3, SIL1, SKAP1, SKAP2, SKIC3, SLC16A12, SLC16A2, SLC1A4, SLC22A15, SLC22A5, SLC25A28, SLC25A51, SLC26A11, SLC29A4, SLC2A1, SLC2A10, SLC2A12, SLC2A4RG, SLC30A1, SLC30A7, SLC35A3, SLC35B3, SLC35D2, SLC35E1, SLC35F5, SLC38A6, SLC38A9, SLC39A4, SLC3A2, SLC41A3, SLC46A3, SLC48A1, SLC49A4, SLC4A5, SLC6A12, SLC6A9, SLC7A5, SLC9A9, SLFN5, SLIT2, SLK, SMAD6, SMARCA2, SMPDL3A, SNAPC3, SNCAIP, SNTB1, SNX3, SORCS1, SOST, SPACA6, SPATS2L, SPG11, SPN, SPNS1, SPON1, SPOP, SPP1, SPPL2A, SPSB1, SPSB3, SPSB4, SQSTM1, SRGAP3, SRPRB, SRSF5, SRXN1, SS18L1, SSBP2, SSR1, SSR4, ST13, ST6GALNAC2, ST6GALNAC3, STAMBPL1, STARD10, STAT2, STC2, STEAP3, STK36, STOX2, STRADB, STT3A, STX16, STX3, SULF2, SULT1A1, SUMF1, SV2B, SYBU, SYNDIG1, SYNJ2, SYNM, SYT11, TAC1, TACC1, TAGLN, TAX1BP1, TBX2, TBX3, TCAF1, TCEA3, TCEAL1, TCEAL3, TCEAL9, TCERG1L, TCF25, TCTN1, TDRD1, TDRD7, TENM4, TENT5A, TESK1, TEX2, TEX261, TEX264, TFCP2L1, TGFBR3, THAP10, THBS3, THBS4, TINF2, TKT, TKTL1, TLCD5, TLE4, TLX3, TMCO1, TMED3, TMED7, TMEM106A, TMEM106C, TMEM120A, TMEM131, TMEM132A, TMEM17, TMEM170B, TMEM175, TMEM178A, TMEM205, TMEM47, TMEM50B, TMEM59, TMEM62, TMEM87A, TMEM9, TMEM91, TNC, TNFRSF10B, TNFRSF12A, TNFRSF19, TNFSF14, TNFSF15, TOB1, TOGARAM1, TP53I13, TP53INP1, TP53TG3, TPD52L1, TPM1, TPP1, TPRA1, TPRG1L, TPT1, TPTE, TRAK2, TRAM1, TRAPPC2L, TRAPPC3, TRAPPC5, TRIB3, TRIM8, TRO, TSC22D3, TSHZ1, TSHZ2, TSHZ3, TSPAN1, TSPAN3, TSPYL2, TTC13, TTC14, TTC17, TTC3, TTLL7, TULP3, TWF1, TXNIP, TYK2, UBE2D4, UBE2J1, UBXN4, UBXN6, UCHL1, UFM1, ULBP1, ULBP2, ULK1, UNC13C, UNC5B, UPK3BL1, UPP1, USP11, USP24, USP36, USP49, VAMP7, VAT1, VAX2, VCX, VCX3A, VCX3B, VEGFA, VEGFB, VEZF1, VGLL4, VLDLR, VPS16, VPS26A, VPS35, VPS41, VPS8, WARS1, WASHC1, WASHC3, WDR13, WDR19, WDR26, WDR33, WDR41, WDR86, WDSUB1, WFS1, WIPI1, WLS, WNT5A, WSB1, XPOT, XTBD1, YIPF3, YJU2B, YPEL2, ZBTB20, ZBTB40, ZC3H12B, ZCCHC24, ZDHHC11, ZDHHC14, ZDHHC15, ZDHHC23, ZDHHC8, ZFHX3, ZFP36L1, ZFP90, ZMAT3, ZMIZ1, ZMIZ2, ZMPSTE24, ZMYND11, ZNF223, ZNF358, ZNF362, ZNF395, ZNF428, ZNF436, ZNF486, ZNF503, ZNF549, ZNF652, ZNF653, ZNF664, ZNF671, ZNF69, ZNF697, ZNF703, ZNF738, ZNF786, ZNF91, ZSCAN18, ZSWIM5, ZSWIM8
